Gene lists read by software from the paper's tables and supplementary files (Rummagene). Names were converted to human gene symbols, whatever the organism studied; row order is not kept.

Genes (5): ADAM10, ADAM12, ADAM17, ADAM33, ADAM9
Column: ER2011-482498.nxml--ADAM
Caption: discussed in this paper, and the functions of relevant ADAMs proteinases are summarized in **Table 1**  Principal ADAMs proteinases involved in skin diseasesADAM9ADAM10ADAM12ADAM17ADAM33

Paper: PMC3057028
